Source: Rummagene, which extracts columns of genes from supplementary tables. Genes are given as human symbols even where the study used another organism, and not in the table's order.

Genes (15): PCDH15, G6PC1, ABCC8, ELP1, SMPD1, BLM, BCKDHB, HEXA, MCOLN1, DLD, FANCC, BCKDHA, CFTR, ASPA, CLRN1
Column: mgg30003-0363.pdf-0-Gene

Paper: PMC4521971
